Paper: PMC12039421
Source: Rummagene, which extracts columns of genes from supplementary tables. Genes are given as human symbols even where the study used another organism, and not in the table's order.

Column: TACS_A_2481984_SM6714.docx-0-Gene_name
Genes (7): CDK5R2 MUC20 GREB1 HLA-E GATA4 BCL2 GDF5
